Paper: PMC10845127
Source: Rummagene, which extracts columns of genes from supplementary tables. Genes are given as human symbols even where the study used another organism, and not in the table's order.

Column: v319.xml-Table_2-Unnamed_0
Genes (25): BAX, PHPT1, ARHGEF3, DDB2, GSS, FBXW7, CBX3, SESN1, MCUB, BBC3, REV3L, ASCC3, SRA1, PPM1D, FBXO22, FDXR, RNF113A, PLK3, GADD45A, TNFRSF10B, DCP1B, F11R, PCNA, XPC, PPP3CC
